Source: Rummagene, which extracts columns of genes from supplementary tables. Genes are given as human symbols even where the study used another organism, and not in the table's order.

Genes (45): ESR1 ESR2 ESRRA ESRRB ESRRG HNF4A HNF4G NR0B1 NR0B2 NR1D1 NR1D2 NR1H2 NR1H3 NR1H4 NR1I2 NR1I3 NR2C1 NR2C2 NR2E1 NR2E3 NR2F1 NR2F2 NR2F6 NR3C2 NR4A1 NR4A2 NR4A3 NR5A1 NR5A2 NR6A1 PGR PPARA PPARD PPARG RARA RARB RARG RORA RORB RORC RXRA RXRG THRA THRB VDR
Column: v1.xml--Unified_Nomenclature

Paper: PMC4029515
